Paper: PMC5122430
Gene lists read by software from the paper's tables and supplementary files (Rummagene). Names were converted to human gene symbols, whatever the organism studied; row order is not kept.

Column: oncotarget-07-38796-s007.xlsx-Sheet0-Supplementary_table_8_N-glycosylated_proteins_in_synaptic_long-term_potentiation
Caption: LTP pathways and 39% (55/142) in LTD pathways were N-glycosylated (Figure 4C and 4D, **Supplementary Tables S8**)
Genes (47): ATF4 GRM2 GRM8 CAMK2A GRIA2 CAMK2D PPP3CA PPP1CB PPP3CB GRIA3 GRM7 GRM1 GRM4 GRIN2A CACNA1C GRIN2B PLCB1 ITPR3 CREBBP GRIA1 RAF1 GRIN2C GRIA4 MAP2K1 PPP1R7 CREB5 PLCB2 RAP1B PRKAR2A PLCB3 GRIN1 PDIA3 PLCE1 PLCL2 PPP1R3A GRM3 PRKAG1 PPP1R12A ATF2 MAPK3 CAMK2B GRM5 EP300 CAMK2G ITPR1 ITPR2 GRIN2D

Column: oncotarget-07-38796-s012.xlsx-AD-Supplementary_Table_13_N-glycoproteins_related_to_Alzheimer_s_disease
Caption: numerous crucial proteins involved in various diseases were also N-glycosylated, including 217 AD-related proteins (**Supplementary Table S13**)
Genes (268): MAPT ARMC2 DNM1L CHRNB2 PON2 GRM5 GABRA4 PLTP GABRD CASP1 ATP8A1 DRD5 GRM4 CFB ADAM10 ADGRL1 NTRK2 HP GRIA2 HTR2B GABRA5 NAV1 ICAM1 APLP2 FH CHRNA4 RACK1 AR HRH1 GRM2 SLC1A3 B4GAT1 NCSTN APP SYNJ1 EIF2AK3 RNASET2 PTGS2 BIN1 CAMK2B NOS2 ABCA1 PAK3 SERPINA1 GAK SLC6A3 CST3 HNRNPU GM2A LRP8 HMGCR LRP1 GRIP1 PTGS1 TGM1 SELENBP1 MFN1 BGN GRM8 EPHA4 CAMK2A PTGDS HFE DPYSL2 BACE1 SPON1 NPTX1 TSHZ2 GABRB2 CCNB1 VIM SLC2A3 KCNC4 GABBR2 GABRB1 SERPINA3 ACTB GRIN2A PICALM CNP GAPVD1 MRC1 SPARC PENK CTSD DCN PRNP GAPDH LDLR ECE2 GRIN2B LGMN SELENOP SYP STIM2 DLL1 SMPD1 KLC1 C9 PREX1 CALB1 ABCA2 GRIA3 AQP1 TIMP3 AMPH UBQLN1 FCGR2B MFGE8 HSD11B1 GABRB3 TP53 ATAD2 GRM3 MTRR MME HSPG2 DYRK1A VDR SELP CHRM5 ADAM12 SCN1B XPO7 GNRHR HOMER1 EPRS1 GABRG3 SLC1A2 CD68 DRD2 PRKDC ATP6V1G2 LRP4 C1R PTPRZ1 CLUH RELN SLC6A6 SORL1 FAAH SOD2 ESR2 YWHAZ GABRA3 CAPN1 MPO ACE CNR1 CTSB CADPS2 NRXN1 PCNA APOD LCN2 TGFB1 CLU GRM1 C3 SCP2 RAB14 ADRA1B GCNT2 F3 F12 SLC7A2 MT-CO2 FCGR2A ADRA1A ABCA7 GRIN1 APBB3 ACHE AGRN LRP1B TTR MTOR OPA1 C5 GABRG1 NAV3 GABRA1 PLG ALDH5A1 OLR1 THY1 GRIN2C IDE LY75 AFM ALB EEF2 MAPK10 GABRA6 GSK3B PON1 SLC2A1 CHL1 NTRK3 UCHL1 DRD1 MEGF10 TGFBR3 GC DTNA CEMIP2 SERPINE2 SCARB1 LRP10 DHX9 FCGR1A PRDX1 GABRG2 CD36 GRM7 IGSF8 ADGRL2 TIMP1 NOTCH1 ARNT2 ADRA2A BCHE VEGFA GRIN2D SERPINC1 LRP6 TF EEF2K SV2A CHRM4 UBXN4 ROCK2 PSAP STIP1 PLD3 TUBB G3BP1 HSPA9 CD14 SOD1 LRPAP1 AGT A2M LIPA ADRB2 ACLY PAK1 IL6R KNG1 GABRA2 STAT3 PRKAR2A DYSF PLAT INSR PMPCB HPX BRCA1 DCX CTSS CFD BDNF SLC6A2 RTN4R LGALS1 MELTF PLPPR4 HSPD1

Column: oncotarget-07-38796-s012.xlsx-schizophrenia-Supplementary_table_12_N-glycoproteins_related_to_schizophrenia
Caption: numerous crucial proteins involved in various diseases were also N-glycosylated, including 217 AD-related proteins (**Supplementary Table S13**)
Genes (194): ERBB4 SLC7A11 GRIN2A GRIK3 SYN3 SEMA3A CHRM5 GRIK5 PGAM1 ELK1 CHRNA4 CTNNA2 MDH1 GRM3 DNM1 NRXN1 DNMT1 RELN ACE ESR2 HSPA2 ROBO1 ADRA1A GOT1 GABRG1 SLC12A9 GRIN2B GRIK1 ATP2B2 TF SLC12A5 MT-CO2 CACNG2 KCNH2 GABRA2 GPC1 LAMA2 MAG SLC1A3 C3 SEMA5A GLP1R SLC1A2 GABRA4 APP SLC14A1 RTN4R NDUFV1 BDNF ABLIM3 GNG2 PPP1R1B ERBB3 DPYSL2 INTS6 ADRA2A LARGE1 GABRA3 GRM1 C5 DRD2 INSR TRRAP CNTNAP1 GLRB FCGR2B PRDX6 LGALS1 GPR37 CERK ESAM HRH2 NTNG2 CADM3 SST LRFN2 HRH1 OLFM1 CHRM4 HMGCR THBS1 ATP1A2 SLC17A7 HRH3 HSPH1 DPP4 GTPBP1 CNR1 TRANK1 DLG4 SYT1 SLC12A2 TTR GABRA6 FCGR1A KMT2C VDAC1 PTPRM NELL1 PTGS2 KLC1 PRL LAMA1 DGCR2 MTOR CSRP1 NSF DAAM2 GABRA1 UBE2V2 AMPH CALB1 PCDH8 ZFHX3 COL3A1 PCSK1 ALDH5A1 DRD5 ATP1A1 SERPINI1 STMN2 GABRA5 GABRD GRM7 STON1 PPP3CB VPS39 ADRB2 SYN2 GABRG2 SLC6A2 GABRB1 GRM4 LRRC8B GAD1 HYDIN CCKAR HTR2B ATP6V1B2 CHRNB2 SLC6A3 LEMD2 PMP22 GABRB3 GRIN2D PCLO ACHE RPL3 HTR4 NTRK2 YWHAE CACNA1C RECK SLC1A1 QKI GNAI1 GRIN2C TRAK1 GSK3B DLG2 APBA2 SNAP25 APOB GRIN1 APOD EGFR ATP1A3 CDKN1B SYP IL6R GRM5 CRHBP NELL2 CRYM GABRB2 ATF2 PLCL2 SP4 FCGR2A NPTX1 SLC18A2 DRD1 SELENOP DLG3 SLC6A1 ZNF804A PTGS1 CTSB CNP GRID1 HCN3 GABRG3 ADRA1B CFAP65

Column: oncotarget-07-38796-s012.xlsx-epilepsy-Supplementary_table_12_N-glycoproteins_related_to_epilepsy
Caption: numerous crucial proteins involved in various diseases were also N-glycosylated, including 217 AD-related proteins (**Supplementary Table S13**)
Genes (150): GOSR2 HOMER1 CTSB GRIN2A PLCB1 CACNA1D SLC1A3 SV2A GRIK1 CLU SCN2B GABRG1 SSTR1 SCARB2 KCNC3 ADRA1A GRIN2C SLN CASR ADRA1B GFRA2 GABRG3 SLC25A25 SLC2A3 ST3GAL3 GABRB1 CLCN2 NPTX2 CRYM HSPA1L PRICKLE2 KCNQ5 SLC1A1 SLC2A1 CACNB4 CHRNA4 EEF1A2 SCN4B NRXN1 CAMKK1 LGI1 SLC1A2 PCDH19 GRIN2D LDLR PDE4DIP DNM1 SERPINE2 STX1B GABRA6 SLC6A1 CHRNB2 CA12 CDKL5 SLC6A13 SCN3B ASAH1 DTNA CNTNAP2 GFRA1 SLC9A1 KCNC1 ALDH5A1 ABCC1 HSPA8 MT-ND5 SYN2 ADRB2 GABRA4 LMCD1 LUC7L3 CACNA2D1 AOPEP GABRA3 ARID5B CACNA2D2 ABCB1 NRP2 SLC12A5 DCX GABRA1 SLC6A2 CNTN2 GRIN2B GABRA2 TRPC7 SCN9A CACNA1A DOCK7 SNTB2 GABRB2 ARHGEF7 CD83 GRIA1 SYN1 MAPK10 SLC6A3 KCNA2 GBA1 HNRNPU GABRG2 GABBR1 ANGPTL4 CACNA1C BSN PCSK1 DEPDC5 SLC13A5 NGLY1 PTGS2 HCN1 LAMP5 TYRO3 SST CA5B EIF4A3 DUSP6 PPP1R1B SV2C BTBD8 ALDH7A1 RELN CALCRL SCN8A SLC39A14 CACNA2D3 GABRB3 CA14 KCNT1 ABCC5 GAD1 CACNA1B GRIN1 SLC22A8 KCNA1 ST3GAL5 GNAO1 ATP1A2 GABRD NCDN CA4 GABRA5 SLC6A12 BDNF SLC6A11 PRICKLE1 LINGO1 SPTAN1 SCN1B NTRK2

Column: oncotarget-07-38796-s010.docx-0-Supplementary_Table_S11_N-glycosylated_proteins_in_amyloid_processing
Caption: (16/51) of the identified proteins involved in amyloid processing were N-glycosylated (Figure 4E and **Supplementary Table S11**)
Genes (16): AKT3 CSNK1A1 CSNK2A1 MAPK3 PRKAR2A NCSTN PRKAG1 BACE1 CAPN3 CSNK1D GSK3B CAPNS1 APP CAPN11 CAPN1 MAPT

Column: oncotarget-07-38796-s009.docx-0-Supplementary_Table_S10_Glutamate_receptors_GluRs_identified_in_this_study_1
Caption: receptors were found to be N-glycosylated in our dataset, corresponding to 129 N-glycosylation sites (**Supplementary Table S10**)
Genes (24): GRIA4 GRID1 GRM4 GRIK3 GRIN2D GRM5 GRIK5 GRIA3 GRM7 GRIA1 GRIP1 GRIN2C GRM2 GRM8 GRIA2 GRIK4 GRM3 GRIN1 GRIN2A GRIK1 GRM1 GRIK2 GRID2 GRIN2B

Column: oncotarget-07-38796-s008.xlsx-Sheet0-Supplementary_table_9_N-glycosylated_proteins_in_synaptic_long-term_depression
Caption: (55/142) in LTD pathways were N-glycosylated (Figure 4C and 4D, Supplementary Tables S8 and **S9**)
Genes (54): PLCE1 GRM4 GUCY1B1 RYR2 PLA2G4F GRIA1 GNAO1 GRM2 GRID1 ITPR1 PPP2R2A GNAL LCAT PPM1J GRM5 RAF1 GRM8 GRID2 PLA2G7 PLCB1 PLA2G6 GRIA3 IGF1R PPM1L NPR2 PLCB3 GNAZ GNAS GRIA4 GNAI2 PLA2R1 PPP2R1A NPR1 MAPK3 NOS2 GUCY2D RYR1 PTPA PPP2CB PLCB2 GNAI1 CRHR1 PLCL2 ITPR2 PRDX6 ITPR3 PDIA3 GRIA2 GRM1 GRM3 GRM7 MAP2K1 RYR3 PLB1

Column: oncotarget-07-38796-s011.xlsx-in_all_disease-Supplementary_Table_12_Diseased-related_biomarkers_by_IPA_filter
Caption: N-glycoproteins were related to human diseases, including neurological disease (371), cancer, and developmental disorders (**Supplementary Table S12**)
Genes (474): AHSG CYP19A1 APCS KDR TIMP3 NTRK2 LTF PTPRC YWHAG EPCAM ERBB3 ITGAV SLC2A1 AR CTSC PTGDS KIT PDGFRB SFN DLC1 EGFR CERS4 FLT3 ANGPT2 B4GALT5 AHCYL1 FLT1 NOTCH2 PC ADAM9 MAPK3 PROM1 SEMA6B HMGN1 TF FOLR1 A1BG EFNB2 CP HNRNPH1 BMPR2 AKT3 ACTG1 C3 ENO2 SF3B3 HNRNPK KRT5 ACE GPI CD34 VEGFA SEMA6D TM2D1 MIB1 SEC24A RPL9 SMO CRHR1 CAT PTCH1 HGF PARP1 VIM UBQLN1 MPO RTN4 CACNA2D2 LAMC3 MYL12A CD47 CD44 HP F12 ITGB1 STOML2 TFRC BSG F8 CRMP1 KIF1A ITIH5 MT-ND5 KDM1A LRP5 IKBKB CSF1 PCSK5 B4GALNT1 COL3A1 ALDOC DNMT1 ITGB5 PDE4DIP ATP6V1B2 JAG1 CLCNKB NCAM1 CEACAM1 ALCAM CDH13 ANPEP RERE COG2 CACNA2D3 PDGFRA FZD4 LINGO2 NINJ1 THY1 CACNG2 ANTXR1 MSH3 IL2RB MTAP SERPIND1 SFRP1 LDLR ANGPT1 LRP2 CDH2 STAB2 KARS1 GRIN2B MMP12 GPR107 ITGA3 PPM1B MGAT4B MEI1 BMP7 CD69 GSK3B PDGFB ADRB2 YWHAZ ANXA3 TSHZ2 TNC SLC2A4 APC GPC3 DDX39B HDAC1 ELOVL4 ADAM17 LGALS1 HAVCR2 GC PEBP1 OLR1 GOLM1 ENG GMNN CDH5 F11R MYH10 PTPRG EIF2AK3 FBLN1 SLIT2 SOD1 HNRNPU MBTPS1 BCL2L1 FGFR3 TP63 SERPINA3 MME NPTX2 ITGB4 CD19 INSR P4HA1 VCAM1 CASQ2 PLAT TLN1 CYP3A5 STAT6 SIGLEC1 MSH6 CFH PRDX6 TUBB3 PLG TGFB2 HUWE1 TUBB4B TLR9 MYH9 ARHGEF1 FASN GPAA1 PROC APOH PPP1R3A STAT3 TACC2 AVP MAP4 PRL EPHB2 TIMP1 CD36 APP TTR MCM7 PDIA3 AFM MCAM RPS4Y1 RAP1B PRRC2A SLC2A3 F3 LCP1 MCOLN1 NR1D2 PDLIM5 VDR POSTN MYH7B PKM NRP1 GLI1 WFS1 RB1 RRM1 HSD17B6 LRRK2 FGFR1 CD14 HLTF CHGA CRIM1 METTL9 SERPINC1 HFE ACAA2 P2RX7 ADK TOP1 SLC39A14 HSPA1L ABCB1 HSPA8 ACSL1 MAPT GPNMB NOTCH1 CSF1R BCAM ESR2 AHI1 KLK11 ALDOA SCARB2 F5 ODC1 NOS2 TEK CD276 PRDX1 CD4 CLU ASAH1 DCDC2 ICAM1 HLA-E BCL7A ERCC2 APOB ECM1 STIM2 AMBP FGA HPX C9 JPT1 AK1 JAK2 TGFB1 FLNC KLK3 DUSP6 HADHA CCNH DRD2 CD38 CALR CFB ALPL HNRNPUL1 PTGS1 CDH11 TNFRSF1B PLAUR GAD1 ROS1 VIP LCN2 DPYSL3 MTDH BAALC DAPK1 OSMR CTNNB1 ABCA4 PECAM1 SFRP4 GP5 ARIH2 HLA-A CPT1B GNAS KHSRP YWHAE UCHL1 APBA2 TSPAN8 ACADL SPOCK2 MET APOD ITGA5 SMAD4 SNAP25 LIPA IL6ST PCSK1 GRIN2A G3BP2 ZNF346 ABCC1 CASR F2 BMP1 TUBA1B SLC17A4 THBS1 GSTM3 GGT1 FABP5 ITGA4 UGT1A1 CRHR2 HGD CST3 PCSK2 FOXO3 VCL DLG4 SPARCL1 HOXB5 DDX5 SOD2 XPO1 TP53 LAMA5 GPX3 CKM PCNA LGALS3BP PON1 BRCA1 AGT DCC GRIN1 MTOR SLC29A1 CD86 ADCY6 MUC2 MTA1 HADHB TPM3 PLK1 STAT5B DTNA KITLG SAFB2 TNFSF11 THBS4 ITGAM SPARC MARK3 ACLY TLR2 CD70 ABCC5 HSP90AA1 LIFR PRDX3 TPD52 IL6R UPP1 PSIP1 MYBBP1A PHB1 FN1 HMGCR SERPINA1 ARPC5 HSPD1 PTPN22 MYLK PLA2R1 ADAMTS2 ATF2 VTN PDCD4 DAAM2 ABCC3 NMBR LIMK1 SELP ALK ERBB4 CHUK GLUD1 FGFR2 LDHB CDKN1B NOG ACAT1 PEA15 BDNF ENO1 STMN1 KDM5D RET IGF1R PINK1 DDX17 LYVE1 GPR158 FBXW7 VWF USP9X PTGS2 LRIG2 PLA2G7 CLSTN1 GRM1 HOXC6 AZGP1 CD68 RAF1 GAPDH ALB GAA LMCD1 CDH6 SLC39A6 POLR2I PEG3 HSPG2 ACVRL1 EEF1A2 TUBB NOTCH3 LCAT ADAM12 EXTL3 CERS2 FGB RYR3 PITPNA CTSD SST COL18A1 PARK7 SERPINB13

Column: oncotarget-07-38796-s011.xlsx-Sheet1-Symbol
Caption: N-glycoproteins were related to human diseases, including neurological disease (371), cancer, and developmental disorders (**Supplementary Table S12**)
Genes (291): LAMC3 SST NOS2 NOTCH3 FLT1 NCAM1 LRP2 MYH10 P2RX7 MPO NINJ1 NTRK2 CRMP1 PDGFRB AVP SOD1 CD14 CLSTN1 FGFR2 VIP BAALC PCSK1 PEBP1 TUBB ABCC1 APBA2 AGT FBLN1 TIMP1 MYLK PARK7 ITGA3 UGT1A1 GGT1 YWHAG IGF1R GPR107 PARP1 TUBB3 PDE4DIP PCSK2 CACNA2D2 CD34 ACE CERS4 CDH2 PTCH1 CD4 CACNA2D3 MBTPS1 HSPG2 CALR CD44 ANTXR1 ALK MYH9 F2 HLA-A SPARCL1 BSG NR1D2 DUSP6 CST3 SMAD4 GNAS ITGB5 STAT3 LGALS1 USP9X BMPR2 TEK ALDOA CTNNB1 ATF2 COL3A1 NMBR PTPRG MYL12A LRRK2 LTF KLK11 EIF2AK3 HAVCR2 FGFR3 SLC2A1 SLC39A14 UBQLN1 DLG4 HGF TGFB2 STMN1 ADAM9 F3 GPX3 TF GAD1 C3 PDIA3 BDNF NOG CSF1 VDR KDR NOTCH2 ITGAV FN1 LIMK1 PITPNA FASN EXTL3 ESR2 UCHL1 IL6R HUWE1 HSPA8 F11R FABP5 VWF TIMP3 TLR2 ACVRL1 MTOR HNRNPK SLC2A3 ADAM17 ABCC3 APP HMGCR GAA ADK ALCAM CDKN1B GRIN2A CHUK ITGA5 CD86 RYR3 ITGB1 IL2RB MET SEMA6B PDGFRA PROC FOLR1 HDAC1 TUBA1B LRP5 APOD F8 DLC1 PTPRC APC B4GALNT1 ODC1 KLK3 ICAM1 MCAM PTGDS ACSL1 TFRC PLAT GPI MIB1 CHGA DTNA SLIT2 DCDC2 GLUD1 ITGAM IKBKB CRHR1 TACC2 PRL OSMR GRIN2B CRHR2 TTR SERPINC1 ENO1 RTN4 ITGB4 GPR158 EPHB2 YWHAE VCAM1 VEGFA CSF1R IL6ST PDGFB PINK1 PTGS2 BMP1 WFS1 P4HA1 COL18A1 NRP1 PLA2G7 CEACAM1 NOTCH1 KIT CD36 HLA-E HLTF VIM SPOCK2 ANGPT1 ACAT1 ACLY PECAM1 CDH11 CERS2 MME BRCA1 ELOVL4 ABCC5 RAP1B FOXO3 ADCY6 TSHZ2 GAPDH DRD2 DDX5 ALDOC LDHB ASAH1 PRDX1 GRM1 POSTN AHI1 CTSC BCL2L1 CYP19A1 LCAT GLI1 SLC29A1 MAPT AKT3 YWHAZ FLT3 PRDX6 RET ENO2 AR TM2D1 RERE TPD52 STAT6 EGFR SPARC DPYSL3 ITGA4 CACNG2 LAMA5 SOD2 TP63 ERBB4 EFNB2 LIFR TNFRSF1B DCC DAPK1 FBXW7 CDH5 ANXA3 PTGS1 GRIN1 CD276 SMO MT-ND5 PEA15 TP53 ABCB1 INSR ADRB2 ZNF346 MTA1 CLU CPT1B TGFB1 SERPINA3 PCSK5 FGFR1 MAPK3 JAK2 SNAP25 TLR9 PROM1 MARK3 CTSD PKM ERBB3
